Paper: PMC10730718
Gene lists read by software from the paper's tables and supplementary files (Rummagene). Names were converted to human gene symbols, whatever the organism studied; row order is not kept.

Column: main.nxml--Run
Caption: CSLNs from F1 to F15, provided from the experimental factorial design, is illustrated in **Table 2**  Composition and properties of AP-loaded CSLNsF1F2F3F4F5F6F7F8F9F10F11F12F13F14F15
Genes (10): ATP5PF F10 F11 F12 F2 F3 F5 F7 F8 F9
